Paper: PMC2902459
Gene lists read by software from the paper's tables and supplementary files (Rummagene). Names were converted to human gene symbols, whatever the organism studied; row order is not kept.

Column: v1.xml-Table_4-Unnamed_0
Genes (7): ACTB, ENO2, GAPDH, HPRT1, RGS4, RGS7, SYP
